Paper: PMC2714112
Source: Rummagene, which extracts columns of genes from supplementary tables. Genes are given as human symbols even where the study used another organism, and not in the table's order.

Column: ar2695.nxml--Gene
Caption: Behçet's disease. All SNPs had an HWE P value of greater than 0.05 (Table **2**)  Genetic association between candidate single-nucleotide polymorphisms identified using DNA pooling in a cohort of Behçet's disease patients and controlsLOC100129342CREB5KIAA1529CHD7CPVLUBASH3BPUM1ABCA4PLS1UBAC2
Genes (8): ABCA4, CHD7, CPVL, CREB5, PLS1, PUM1, UBAC2, UBASH3B
